Paper: PMC8154915
Source: Rummagene, which extracts columns of genes from supplementary tables. Genes are given as human symbols even where the study used another organism, and not in the table's order.

Column: 41598_2021_Article_90330.nxml--Variable
Caption: could be used as independent prognostic genes of overall survival in COL1A1 module (Table **3**)  Multivariate Cox regression survival analysis of DEGs from PPI networksExp(B)Module 1THSD7AADAMTS12CDH2Module 2CNN1MMRN1Module 3FBN1GLP2RGUCY1B3
Genes (8): CNN1, GLP2R, THSD7A, ADAMTS12, FBN1, MMRN1, GUCY1B1, CDH2
